Paper: PMC5949124
Gene lists read by software from the paper's tables and supplementary files (Rummagene). Names were converted to human gene symbols, whatever the organism studied; row order is not kept.

Column: IBJ-22-217.nxml--Gene
Caption: genes with altered expression pattern in GC that can be a target for cancer-therapy (**Table 5**)  Genetic alteration targets for treatment of GCHER2EGFRMETHGFVEGFVEGFR2FGFR2IGFR-IRNF-κBmTORMMPs
Genes (8): EGFR ERBB2 FGFR2 HGF IGF1R KDR MET VEGFA
